Paper: PMC9468091
Source: Rummagene, which extracts columns of genes from supplementary tables. Genes are given as human symbols even where the study used another organism, and not in the table's order.

Column: 401_2022_2485_MOESM5_ESM.xlsx-panel_design-Target
Caption: Supplementary file 5 (XLSX 69 KB)
Genes (28): AKT1 BAP1 BRAF CDKN2A EGFR FGFR1 H3-3A H3-3B H3C2 H3C3 KLF4 KRAS NF1 NF2 PBRM1 PDGFRA PIK3CA POLR2A PTEN PTPN11 RAF1 SMARCB1 SMARCE1 SMO SUFU TERT TP53 TRAF7
